Paper: PMC9796074
Source: Rummagene, which extracts columns of genes from supplementary tables. Genes are given as human symbols even where the study used another organism, and not in the table's order.

Column: HEP-76-1735-s001.xlsx-ST_1_SNPs_for_iron_scores-Unnamed_6
Caption: with ferritin, 19 with TF saturation, and 41 with total iron‐binding capacity (TIBC; Table **S1**)  Tables S1‐S8. xxxx  Click here for additional data file
Genes (70): BSN, VANGL1, EGLN1, SBF2, FN1, WNT3, IREB2, MAU2, NBEAL2, PELO, PRKAR1A, CPS1, ATRN, ADGRD1, B4GALT1, OTOP3, GCKR, LAG3, RNF43, MS4A7, EIF3E, MYPOP, FNBP4, IKZF1, ACTL6B, FADS1, OCLN, LRIG1, EGLN3, SMOC1, INPP5E, DOK7, PNPLA3, ZCCHC2, RGMB, HK1, ABCA6, F5, FUT6, SLC7A8, TF, WDR81, SLC24A1, TFEB, SLCO1B1, ERFE, SLC40A1, SERPINA1, IARS2, ZNF500, IL6R, EPAS1, HNF4A, ELL, ARHGAP20, FCGRT, GLP2R, ARL15, SLC11A2, REEP3, TMPRSS6, HPR, PDE4D, TFRC, RRBP1, NOD1, AXIN1, DUOX2, YLPM1, A1CF
